Paper: PMC8257545
Source: Rummagene, which extracts columns of genes from supplementary tables. Genes are given as human symbols even where the study used another organism, and not in the table's order.

Column: 12035_2021_Article_2352.nxml--Hipp; 12035_2021_Article_2352.nxml--Unnamed_4
Caption: ketamine decreased the level of all NMDARs subunits and of AMPAR subunit GluA2, whereas MK-80**1**  Summary table of ketamine and MK-801 effects on glutamate transmission components evaluated in the post-synaptic density of mPFC and Hipp 24 h after treatmentGLT-1GluN2AGluN2BGluN2A/GluN2B ratioGluA1GluA2GluA1/GluA2 ratioPSD95SAP102SAP97
Genes (8): GRIA1 DLG3 DLG4 GRIN2B GRIA2 DLG1 GRIN2A SLC1A2
